Paper: PMC8544599
Gene lists read by software from the paper's tables and supplementary files (Rummagene). Names were converted to human gene symbols, whatever the organism studied; row order is not kept.

Column: fcell-09-715883.nxml--Unnamed_1
Caption: to study the associated between HK2 and immune marker genes of various immune cells (**Table 2**)  Correlation analysis between HK2 and immune cell marker gene in TIMER and TCGACD19MS4A1CD79ACD8ACD8BIL2RACXCR3CXCR5ICOSIL12RB1CCR1CCR5CCR4CCR8HAVCR1IL21RIL23RCCR6FOXP3NT5EIL7RPDCD1CTLA4LAG3NOS2IRF5PTGS2CD163MRC1CD209CCL2CD86CD68CD14CD33ITGAXB3GAT1KIR3DL1CD7FCGR3ACD55ITGAMCD1CTHBDNRP1
Genes (45): B3GAT1 CCL2 CCR1 CCR4 CCR5 CCR6 CCR8 CD14 CD163 CD19 CD1C CD209 CD33 CD55 CD68 CD7 CD79A CD86 CD8A CD8B CTLA4 CXCR3 CXCR5 FCGR3A FOXP3 HAVCR1 ICOS IL12RB1 IL21R IL23R IL2RA IL7R IRF5 ITGAM ITGAX KIR3DL1 LAG3 MRC1 MS4A1 NOS2 NRP1 NT5E PDCD1 PTGS2 THBD
